Gene lists read by software from the paper's tables and supplementary files (Rummagene). Names were converted to human gene symbols, whatever the organism studied; row order is not kept.

Genes (14): KRT1, KRT10, KRT14, KRT15, KRT16, KRT17, KRT18, KRT19, KRT20, KRT3, KRT4, KRT5, KRT7, KRT9
Column: tvst-12-6-17_s001.pdf-0-Unnamed_0
Caption: however, the standardized fit values of certain items were too high or too low (**Supplementary Materials S1**)  Supplement 1

Paper: PMC10297779
